Paper: PMC11782597 (part 4 of 4)
Source: Rummagene, which extracts columns of genes from supplementary tables. Genes are given as human symbols even where the study used another organism, and not in the table's order.

Column: 41598_2025_86222_MOESM1_ESM.xlsx-ST11-Unnamed_1
Genes (215): ACE, ACP5, ACVRL1, ADGRE2, ADH1B, ALCAM, AMD1, ANXA11, ARSB, ASAH2, ATL2, BCAM, BID, BLVRB, BMP10, BOC, BST1, BTC, C1QTNF5, C1RL, CALB2, CALCB, CAPG, CBLN4, CCDC80, CCL14, CCL17, CCL25, CCN6, CCS, CD160, CD177, CD209, CD244, CD248, CD46, CD55, CD59, CD5L, CD7, CD72, CD86, CD8A, CDCP1, CDON, CELA2A, CETN3, CHAD, CHGB, CHI3L1, CHL1, CLIC5, CLSTN2, CNDP1, CNTN1, COCH, COMP, CRADD, CREG1, CRNN, CRTAM, CSF2RB, CXCL10, CXCL5, DBNL, DECR1, DKK3, DLL1, DPEP1, DPEP2, DPY30, DSCAM, ECI2, ECM1, EGLN1, ENPP6, ENPP7, ERBB3, ESAM, FABP1, FAM3D, FCER2, FCRL1, FCRL6, FETUB, FGF23, FGL1, FGR, FIS1, FLRT2, FOLR2, FRZB, FSTL1, FTCD, GDF15, GFER, GFRAL, GGH, GMFG, GMPR2, GPC5, GPNMB, GREM1, HAGH, HEBP1, HGFAC, HYAL1, IDI2, IFIT3, IFNLR1, IGFBP3, IGSF8, INSL5, ITIH3, KYNU, LECT2, LGMN, LILRB1, LILRB2, LRIG1, LYVE1, MANF, MAPK9, MATN2, MAX, MCEE, MDGA1, MFAP4, MFGE8, MMP10, MMP12, MMP7, MMP8, MMP9, MTHFSD, MUC16, MYOM2, NAAA, NAGK, NAGPA, NCAN, NELL1, NEU1, NID2, NPL, NPTX1, NPTXR, NRP1, NUDT5, OBP2B, OMG, OSMR, PCDH9, PCSK7, PDCD6, PDGFRA, PECR, PENK, PGLYRP1, PGLYRP2, PIGR, PLA2G2A, PSMD9, PSME1, PTGES2, PTK7, PTPRS, RARRES2, RBP1, REG3G, REG4, RELT, RET, RETN, RGMB, ROBO1, ROR1, RPE, RSPO1, S100A4, SCARF1, SCARF2, SERPINA5, SERPINF1, SEZ6L, SFRP1, SFRP4, SFTPD, SHBG, SIAE, SIRPA, SLIT2, SMOC1, SMOC2, SMPDL3A, SPARCL1, SPINK1, STX8, TCL1A, TFF1, TFPI, THBS4, THSD1, TIMP4, TNFRSF21, TNFSF12, TNFSF14, TPP1, TREM2, VNN2, VWA1, WFDC1, WFDC2, WIF1, XRCC4
